Paper: PMC5374555
Gene lists read by software from the paper's tables and supplementary files (Rummagene). Names were converted to human gene symbols, whatever the organism studied; row order is not kept.

Column: 12918_2017_Article_402.nxml--Gene
Caption: executing semantic searches for the relevant genes and diseases using entity-tagging tools in PubTator [**4**]  Literature support for genes predicted by DIGNiFI+SimBioGNAT1RBP4MKKSMYO3AMYO15ABBS4RPGRUSH2ARPE65
Genes (9): MYO3A MYO15A GNAT1 BBS4 RPE65 RPGR USH2A MKKS RBP4
